Paper: PMC10806268 (part 49 of 167)
Source: Rummagene, which extracts columns of genes from supplementary tables. Genes are given as human symbols even where the study used another organism, and not in the table's order.

Column: mmc5.xlsx-h_all_v2022_1_Hs_symbols-Unnamed_134
Genes (1415): A2M, ABRAXAS1, ACACB, ACADM, ACE, ACKR3, ACSL1, ACSM1, ACTB, ACVR1, ADAMTS5, ADCY5, ADCY7, ADCYAP1R1, ADD3, ADGRG4, ADGRL1, ADH5, ADNP, ADNP2, ADORA3, ADRA2A, ADRA2B, ADRB2, AEBP1, AFP, AFTPH, AGO3, AGPAT4, AGXT, AHNAK, AHRR, AIF1, AK2, AK8, AKR1C3, AKT1, ALAS2, ALG10B, ALOX12, ALOX15, AMN, ANG, ANGPTL2, ANK2, ANKLE2, ANKRD27, ANLN, ANO1, ANO9, ANXA2, ANXA3, AOAH, AP1G1, AP2A1, AP2S1, AP3S1, APAF1, APC, APCDD1, APIP, APLN, APOA1, APOA4, APOBEC1, APPL1, AQP1, AQP4, AR, ARAP1, ARFGEF3, ARFIP1, ARG2, ARHGAP26, ARHGAP28, ARHGAP29, ARHGAP30, ARHGDIA, ARHGDIB, ARHGEF16, ARHGEF25, ARL8B, ARRB2, ASAH2B, ASAP3, ASH1L, ASIP, ATF2, ATF4, ATG5, ATM, ATOH1, ATP13A5, ATP1A1, ATP1B1, ATP1B2, ATP1B3, ATP1B4, ATP2B1, ATP2B4, ATP2C1, ATP5F1D, ATP5MJ, ATP6V0C, ATP6V0D2, ATP6V1F, ATP6V1G3, ATP7A, ATP8B4, ATRN, ATRX, AURKA, AURKB, AURKC, AVPR2, AXIN1, AZIN2, B3GALT4, B9D1, BAAT, BAD, BAG5, BAIAP3, BAK1, BAP1, BAX, BBC3, BBS4, BBS5, BCL3, BCS1L, BEST1, BHLHE23, BIN1, BIRC6, BLOC1S1, BLOC1S6, BMAL1, BMI1, BMP10, BMP4, BMP6, BMPR2, BRCC3, BRD7, BRD8, BRSK1, BSG, BTG2, BTK, BTLA, BTN2A1, C18orf32, C1QTNF12, C1QTNF3, C20orf173, C4BPA, CACNA1G, CACNA2D4, CACNG5, CACTIN, CALM1, CALM2, CALML6, CALR, CAMSAP3, CAPN1, CASK, CASQ2, CASR, CATIP, CATSPER1, CATSPERZ, CAV1, CBLC, CBLN2, CBR1, CBX1, CCDC124, CCDC154, CCDC88C, CCL21, CCL4, CCN2, CCN3, CCNC, CCND1, CCNYL1, CCR1, CCR2, CCR4, CD1C, CD209, CD2BP2, CD40, CD55, CD74, CD8A, CD9, CDC25C, CDC50A, CDC50B, CDC6, CDC73, CDHR5, CDK1, CDK16, CDK5RAP3, CDKN1B, CDT1, CEP19, CER1, CFAP206, CFAP263, CFAP52, CFAP69, CGA, CHCHD3, CHD4, CHEK2, CHODL, CHP2, CHRM5, CHRNA10, CHRNB2, CHRND, CHRNG, CHST5, CHSY3, CIDEB, CITED1, CLASP1, CLASP2, CLC, CLCN3, CLCNKB, CLDN2, CLDN3, CLDN5, CLDN9, CLEC7A, CLN3, CLNS1A, CLRN2, CLSTN2, CLTB, CMTM7, CNOT1, CNOT9, CNP, COCH, COL4A2, COL5A2, COL6A1, COL6A3, COPB2, COPE, COX15, COX8A, CPAP, CPEB1, CPN1, CPNE1, CPNE3, CR2, CRACD, CRB1, CRCP, CRTC3, CRY1, CRY2, CRYBB1, CRYGB, CSF2, CSK, CSKMT, CSNK2B, CST3, CTNNA1, CTNNB1, CTSB, CTSO, CTTNBP2NL, CUL1, CUX1, CX3CR1, CXCL8, CXCL9, CXCR3, CYB5A, CYBA, CYFIP1, CYP19A1, CYP1A1, CYP1B1, CYP2C19, CYP2R1, CYP4F8, CYP4V2, CYTL1, DAAM1, DAB2, DAD1, DAXX, DAZ2, DCAF8, DCPS, DCST1, DCTN1, DCUN1D2, DCUN1D3, DDIT3, DDIT4L, DDR2, DDX1, DDX20, DEFB4A, DENND11, DENND1B, DENND3, DENND4C, DFFB, DGKH, DGKQ, DHX30, DIAPH2, DIO3, DLGAP2, DLGAP5, DLX1, DMXL1, DNAI1, DNAI3, DNAI4, DNAJB1, DNALI1, DNM2, DNM3, DNMT1, DOCK11, DOCK8, DPEP2, DPY30, DRAXIN, DSPP, DTL, DUSP1, DUSP10, DUSP2, DUSP22, DUSP3, DUSP8, DYNC1H1, DYNC1I1, DYNC1LI2, DYNLL2, DYNLT2B, E2F1, EDN2, EFNA3, EFNA4, EGR2, EGR3, EIF2S3B, EIF5, ELAPOR2, ELAVL4, ELMO1, ELP3, ENO1, ENPP3, ENPP4, EP300, EP400, EPB41L3, EPB41L5, EPHA1, EPHA3, EPHA4, EPHB1, EPHB2, EPRS1, ERAS, ERBB4, ERCC4, EREG, ERMN, ESPL1, ESRP2, EXD3, EXOC8, EXT1, EZR, F2, F2R, F5, FABP5, FADD, FAF1, FAH, FASN, FBXL15, FBXO17, FBXO4, FBXW7, FCN1, FCRL3, FER, FERMT2, FEZF1, FFAR2, FGF1, FGF13, FGF18, FGF5, FGF6, FGF7, FGF9, FGFBP1, FGFR1, FGFR3, FGL1, FKBP1A, FLNA, FLRT1, FLT3, FMR1, FN1, FOS, FOXA2, FOXD1, FOXF2, FOXO1, FOXO4, FPR2, FSCN3, FSHB, FSTL1, FTO, FURIN, FUT8, FXYD6, FZD10, FZD3, GABARAP, GABARAPL1, GABRA2, GABRE, GABRG3, GABRR1, GABRR2, GADD45A, GAL, GAL3ST4, GALE, GAPDH, GARIN1A, GAS6, GATA2, GATA5, GATA6, GBGT1, GBP2, GCGR, GCLM, GDPD1, GFAP, GGA1, GGCX, GGNBP2, GJA1, GLI3, GLIPR2, GLMP, GNAI2, GNAL, GNAQ, GNAT1, GNB4, GNG7, GNGT2, GP5, GP9, GPAA1, GPAT2, GPLD1, GPR171, GPRASP3, GPX1, GRB2, GRIA3, GRIN1, GRK2, GRPEL2, GSTA2, GSTM5, GSTO1, GSTP1, H2AC14, H2AC4, H2AC8, H2AX, H2AZ1, H2BC10, H2BC7, H2BC9, H3-3A, H3-7, H3C1, H3C11, H3C8, H4C12, H4C2, H4C4, H4C5, HACD3, HAND2, HAS2, HAT1, HCK, HCRT, HDAC1, HDAC2, HDAC3, HDAC4, HERC4, HES1, HEY1, HFE, HGFAC, HGSNAT, HIP1, HK3, HLA-B, HLA-DMB, HLA-DPA1, HLA-DQB1, HLA-DQB2, HLA-DRB1, HLA-F, HMGCR, HNF4A, HNRNPK, HOOK3, HOXC9, HOXD13, HPN, HPX, HRC, HRG, HRH1, HROB, HS3ST2, HSD11B2, HSD17B12, HSD17B6, HSF1, HSP90AB1, HSPB1, HSPG2, HTR1B, HTRA1, HYAL1, ICAM2, ICOS, ID2, IFITM1, IFNA2, IFNA21, IFNA8, IFNG, IFNGR2, IFNL1, IFT122, IFT140, IFT172, IGF1, IGFBP6, IGFN1, IGSF5, IHH, IL10RB, IL12A, IL17RC, IL1A, IL1B, IL1R2, IL21, IL24, IL36B, IL6, IL7, INCENP, ING3, INPP5A, INPP5D, INPP5F, INS, INSR, INTS2, IP6K1, IQGAP1, IQGAP3, IRAK3, IRF2, IRX3, IST1, ITFG2, ITGA2, ITGA5, ITGAV, ITGAX, ITGB2, ITPKC, ITSN1, JADE1, JADE3, JAK2, JAK3, JAM3, JDP2, JMJD8, JUNB, KANK3, KARS1, KBTBD7, KCNA10, KCNA2, KCNAB2, KCNG3, KCNH6, KCNIP3, KCNJ9, KCTD13, KDM1A, KDR, KHDC3L, KHDRBS1, KHSRP, KIF20A, KIF3A, KIFC1, KIT, KL, KLC1, KLC4, KLF15, KLHL40, KLHL9, KLRK1, KMT2E, KPNA7, KRAS, KRT16, KRT18, KRT25, KRT81, KRTAP10-12, LAMA1, LAMP1, LAMTOR1, LAT, LATS1, LBP, LCE1D, LCK, LDHD, LDLR, LDLRAD4, LEPR, LFNG, LGALS13, LGALS3, LGALS9, LGMN, LGR4, LHCGR, LHFPL5, LHX1, LIG1, LIMD1, LIN54, LIN7A, LIN7B, LIPA, LIPG, LMF2, LMOD2, LOC102723407, LPA, LPGAT1, LRP3, LRRK2, LRRTM2, LRSAM1, LSM2, LTF, LYN, MAGEA2B, MAGED1, MAN2A2, MANF, MAP3K15, MAP3K20, MAP6D1, MAPK14, MAPK3, MAPK8, MAPT, MARK2, MBD3, MBL2, MBNL1, MC1R, MCOLN1, MCPH1, MEA1, MECOM, MEIKIN, MEN1, MESP2, METTL2B, MFF, MFHAS1, MGST1, MIA3, MICU3, MIDEAS, MINDY3, MKKS, MKRN2, MLIP, MLXIPL, MMP14, MMP2, MNDA, MOB3A, MOCOS, MORF4L2, MPDZ, MPRIP, MPV17L, MPV17L2, MRAP, MRPL49, MSH4, MSH6, MSMO1, MSN, MSTN, MSX2, MT-ND6, MT4, MTM1, MTX1, MUL1, MYDGF, MYH10, MYH11, MYH14, MYL3, MYLK2, MYO18A, MYO3A, MYO5A, MYO6, MYOC, MZT2B, NAE1, NAGA, NAPEPLD, NCAPH, NCDN, NCK1, NCKAP1L, NCOA7, NCOR2, NCR1, NCSTN, NDC1, NDST2, NDUFB1, NDUFB3, NDUFB8, NDUFB9, NDUFS2, NEDD4L, NEIL1, NEK2, NEU4, NEUROD1, NFKB1, NHEJ1, NKD1, NKX2-5, NKX6-2, NLGN1, NLRC4, NLRP2B, NLRP6, NME1, NNAT, NOC2L, NOG, NOL9, NOLC1, NONO, NOP53, NOS1, NOS1AP, NOS2, NOTCH1, NOX4, NPAS2, NPC1, NPHP3, NPM1, NPPA, NPR2, NR1H4, NRARP, NSD1, NSD2, NSD3, NT5C2, NTF4, NTN4, NTN5, NTRK1, NTRK3, NUAK1, NUDT15, NUMA1, NUP50, NUP58, NXF2, OCSTAMP, OGFOD1, OGG1, OLIG1, ONECUT2, OPA1, OPHN1, OPRK1, OR10P1, OR13C3, OR2AT4, OR2H1, OR2K2, OR2T6, OR4C3, OR4C46, OR4D11, OR5M11, OR7D4, OSR1, OSTM1, OTUB2, OTUD7A, OXCT1, OXR1, P2RX2, P2RY1, P4HB, PACRG, PACSIN1, PAFAH1B1, PAK2, PAK3, PAK5, PALM3, PAPSS2, PARD6B, PARK7, PAX2, PCMTD2, PCOLCE, PCSK1, PCSK1N, PCSK4, PCSK5, PDCD2, PDE4D, PDE6A, PDE6H, PDE7B, PDGFC, PDK2, PDP1, PDS5B, PELO, PELP1, PEX3, PEX7, PFDN5, PGD, PHB1, PHB2, PHF10, PHF20, PHLDA2, PHLDB2, PHLPP1, PIAS4, PIGQ, PIH1D1, PIK3CA, PIK3CB, PIK3CG, PIK3R5, PIK3R6, PIM1, PIP5K1B, PIPOX, PKD1, PKD1L1, PKD2, PKIG, PKM, PLA2G10, PLA2G1B, PLA2G3, PLB1, PLCB1, PLD4, PLEKHF2, PLEKHJ1, PLOD3, PLXNA3, PLXND1, PML, PNKP, POC1B, POFUT2, POLD1, POLK, POLR2D, POMGNT1, POSTN, POU2AF1, POU3F2, POU5F2, PPARA, PPARD, PPARG, PPIA, PPM1E, PPP1R35, PPP1R37, PPP2CA, PPP2R1A, PPP2R1B, PPP2R5A, PPP2R5D, PPP3CA, PPP3R1, PPP3R2, PPT2, PRAP1, PRDX2, PRDX3, PRKAA2, PRKACA, PRKACG, PRKAG2, PRKAR1B, PRKCA, PRKCZ, PRKD1, PRKN, PRLH, PRMT2, PRORP, PRPF39, PRPF6, PRRT2, PRTFDC1, PSG2, PSMA1, PSMA5, PSMB4, PSMB5, PSMC2, PSMD1, PSMD13, PSMD9, PSME2, PTAFR, PTCH2, PTEN, PTGDR, PTGIS, PTH2, PTK2B, PTPN4, PTPRD, PTPRM, PTPRO, PTPRT, PYDC1, PYHIN1, QARS1, RAB11FIP3, RAB11FIP5, RAB18, RAB23, RAB27B, RAB2A, RAB3GAP1, RAB5C, RAB8B, RAB9A, RABL3, RAC1, RAC2, RAD51, RAE1, RAG2, RAP1B, RAP1GAP, RAP2C, RAPGEF1, RASA1, RASGRP1, RBBP8, RBFOX2, RBM15B, RBM17, RBM39, RBP4, RBP5, RBPJ, RDH16, REEP6, RELN, REM1, RFC1, RFFL, RFNG, RFPL1, RFX2, RGCC, RGS1, RHOA, RHOXF1, RHPN1, RIF1, RIN2, RINT1, RLIM, RMI2, RNASEL, RNF14, RNF212, RNF217, RNF40, RNFT1, ROBO4, RPA2, RPGR, RPL39, RPN1, RPS10, RPS16, RPS27, RPS3, RPS6KA5, RSL24D1, RTN4R, RTP2, RUBCNL, RUFY3, RUNX3, RUVBL1, RXRA, RXRB, S100A11, SALL1, SAMD4A, SAR1A, SASH3, SATB2, SBNO2, SCG2, SCN2B, SCN5A, SCN8A, SCNN1D, SCOC, SCRIB, SCX, SEC22A, SELENOK, SELENON, SELP, SEMA3B, SEMA3F, SEPTIN1, SERPINA3, SERPINB3, SERPINF1, SET, SETD5, SF3B4, SFRP1, SFRP2, SGF29, SH2D1B, SHANK2, SHC3, SHROOM2, SIAH1, SIDT2, SIGIRR, SIN3A, SIN3B, SIRT1, SIRT2, SIRT3, SIX1, SKAP1, SKOR2, SLAIN2, SLAMF1, SLC10A1, SLC11A1, SLC12A2, SLC15A3, SLC16A3, SLC16A7, SLC17A8, SLC18A3, SLC18B1, SLC1A1, SLC1A4, SLC20A1, SLC24A4, SLC24A5, SLC25A2, SLC25A24, SLC25A39, SLC25A4, SLC2A1, SLC2A4, SLC35A2, SLC35A3, SLC36A2, SLC39A1, SLC39A12, SLC4A1, SLC5A5, SLC5A7, SLC6A18, SLC6A3, SLC6A9, SLC7A11, SLC9A1, SLC9C1, SLFN14, SLIT2, SLX1A, SMAD1, SMAD2, SMAD7, SMARCC2, SMC5, SMC6, SMO, SMPD3, SMTNL1, SNAI2, SNAP25, SNCA, SNRPD1, SNTA1, SNX19, SOCS4, SOX2, SOX30, SP140, SPACA7, SPAG8, SPAM1, SPAST, SPATA24, SPECC1, SPEF1, SPIN2A, SPINK1, SPINK13, SPP1, SPPL2A, SPPL2B, SPRR2D, SPTA1, SQOR, SRC, SRD5A1, SREBF2, SRI, SRMS, SRSF2, SS18L1, SSTR3, SSTR4, SSX2IP, ST8SIA2, STAMBPL1, STAT1, STAT3, STAT6, STK16, STK39, STOM, STOX1, STRAP, STRC, STRN3, STX16, STX3, STX4, STXBP3, STYX, SUCLA2, SULT1A4, SULT1C4, SUMO4, SV2B, SYK, SYT11, TAB2, TACR1, TACR2, TAFA3, TAL1, TAOK2, TAP2, TARS2, TBC1D28, TBC1D30, TBC1D32, TBC1D8, TBCCD1, TBCD, TBK1, TBKBP1, TBPL1, TBX1, TBXA2R, TBXAS1, TCF23, TCF7L2, TCN1, TCTN1, TDO2, TDRD6, TENT2, TERF2, TFB2M, TFRC, TGFB1, TGFB2, TGFBR2, TH, THBS4, THEMIS, THNSL2, THOC1, THOC6, THOC7, TICAM1, TIMP3, TINAGL1, TLR10, TLR2, TLR3, TLR4, TLR7, TM7SF2, TMEM106A, TMEM107, TMEM165, TMEM25, TMEM39A, TMEM65, TMEM8B, TMLHE, TMOD4, TNFRSF13C, TNFRSF21, TNFRSF4, TNFSF11, TNNT2, TNS2, TOMM70, TOPBP1, TP53, TP53BP1, TPCN2, TPSG1, TRA2B, TRARG1, TREM2, TRIB3, TRIM26, TRIM40, TRIM46, TRIM58, TRIM71, TRIML1, TRIP12, TRIP13, TRIP4, TRPM2, TRPM8, TRPV3, TSC2, TSFM, TTBK1, TTF2, TTLL1, TUBA1C, TUBB, TUBB2A, TUBG1, TWIST1, TXN, TYMP, TYRO3, UBE2C, UBE2Q1, UBE2QL1, UBE2U, UBE3A, UBQLN2, UBQLN4, UCHL1, UCN2, UCP3, UGGT2, UPF1, UPF2, UPF3B, UQCR11, URAD, UROS, USH1G, USP15, USP29, USP47, USP7, UTP23, UXT, VAMP3, VAMP8, VAV1, VAV2, VAV3, VCP, VPS13A, VPS37A, VPS39, VPS4A, VPS4B, VPS51, VSNL1, VWA2, VWCE, WAS, WASL, WDR91, WDR93, WFDC12, WLS, WNK4, WNT16, WNT4, WNT5A, WNT7A, WNT8A, WNT9B, WRN, WT1, WWC1, WWP2, WWTR1, XBP1, XCL1, XRCC3, YTHDF3, YWHAB, YWHAQ, ZBTB24, ZC3H12A, ZC3H3, ZCCHC17, ZCCHC3, ZDHHC3, ZDHHC8, ZEB1, ZFHX2, ZFPM1, ZMYND11, ZNF205, ZNF324, ZNF423, ZNF449, ZNF462, ZNF554, ZNF683, ZNF692, ZNF746, ZNF846, ZRANB3, ZWILCH

Column: mmc5.xlsx-h_all_v2022_1_Hs_symbols-Unnamed_135
Genes (1412): ABCA2, ABCA4, ABCC8, ABCD2, ABCD3, ABCG1, ABHD17C, ABO, ABRA, ACAT2, ACE, ACKR2, ACOT4, ACOT7, ACOX2, ACP4, ACSF3, ACSL3, ACSM6, ACTA1, ACTR10, ACVR1, ACVR2A, ADAMTS8, ADCY10, ADCY9, ADCYAP1R1, ADD2, ADGRA2, ADGRE2, ADGRF5, ADRA1A, ADRA2A, ADRA2B, AGAP2, AGO4, AGPAT5, AGRN, AHR, AK4, AKAP13, AKAP6, AKR1C3, ALCAM, ALDH1A3, ALK, ALOXE3, AMOT, AMPD3, ANAPC7, ANG, ANGPT1, ANGPT2, ANKRD1, ANKRD54, ANKRD6, ANXA2, AP3B1, APBA1, APC, APCS, APEX1, APLNR, APLP2, APOA2, APOB, APOE, APP, APPL1, AQP12B, AQP2, ARAP1, ARF3, ARF6, ARFGEF3, ARG1, ARHGAP1, ARHGAP28, ARHGAP45, ARHGAP5, ARHGEF19, ARHGEF35, ARL13B, ARL8B, ARPP19, ARSI, ART1, ASAP1, ASB2, ASPG, ASPH, ASPM, ASS1, ATAT1, ATF5, ATG13, ATG2A, ATG5, ATG7, ATG9A, ATM, ATP11A, ATP2A1, ATP2B1, ATP5F1A, ATP5F1D, ATP5F1E, ATP5IF1, ATP6V1D, ATP7A, ATP7B, ATRX, ATXN10, ATXN2, ATXN7, AURKA, AURKC, AXIN1, AZU1, B3GALNT1, B3GLCT, B4GALT1, B4GALT6, B4GALT7, BACE2, BAD, BAG2, BAIAP3, BARD1, BCAS3, BCL2, BCL2L14, BCL6, BCLAF1, BET1, BFAR, BHLHA15, BICD2, BIN1, BIN3, BIRC5, BLCAP, BLTP3B, BMP10, BMP5, BMP7, BMPR2, BNIP3, BORA, BRAF, BRCA1, BRCC3, BRINP1, BSND, BST1, BTRC, C11orf65, C1QBP, C6orf15, CACNA1A, CACNA1C, CACNA1I, CACNA1S, CACNA2D3, CACNG4, CALCA, CALCOCO1, CAMK2B, CAMK2D, CAPN10, CAPN11, CAPNS1, CAPRIN2, CARHSP1, CASK, CASP7, CASP9, CASR, CATSPER2, CATSPERT, CAV1, CAV3, CBFB, CBR3, CCDC186, CCDC51, CCL11, CCL19, CCL5, CCNA2, CCND1, CCNY, CCNYL1, CCR2, CCR4, CCRL2, CCT3, CCT5, CD160, CD1D, CD27, CD274, CD28, CD34, CD38, CD3D, CD40LG, CD46, CD55, CD74, CD8B, CDA, CDC20, CDC25A, CDC42EP3, CDC42EP4, CDC42EP5, CDCA8, CDK1, CDK5R1, CDYL2, CELF1, CENPS, CENPV, CEP290, CERS5, CFAP20, CFAP206, CFAP43, CFLAR, CHAC1, CHCHD10, CHD4, CHDH, CHFR, CHMP2A, CHMP4B, CHMP4C, CHORDC1, CHPT1, CHRNA1, CHRNA3, CHST1, CIRBP, CISH, CITED1, CITED4, CKAP5, CLASP1, CLCN4, CLDN1, CLDN22, CLIC1, CLN3, CLOCK, CLSTN1, CNN2, CNOT1, CNR1, CNTF, CNTN4, CNTRL, COL15A1, COL16A1, COL3A1, COL4A1, COMT, COQ2, COQ9, COX15, COX5A, CPA1, CPAMD8, CPEB2, CPSF3, CREB3L3, CREBBP, CRHBP, CRHR1, CRIM1, CRMP1, CROT, CRTAM, CRTC1, CRY2, CRYAB, CRYBB2, CSAD, CSF3, CSGALNACT1, CSNK1A1L, CSPG4, CTCFL, CTNNA2, CTNNB1, CTNS, CTSH, CTSS, CX3CL1, CXCL10, CXCL11, CXCR4, CYB5A, CYBA, CYBB, CYP1A1, CYP21A2, CYP24A1, CYP27B1, CYP2E1, CYP2U1, CYP4F12, CYSLTR1, DAB1, DAB2IP, DACH2, DACT1, DAG1, DAGLB, DAP3, DAPK3, DAW1, DAXX, DCAF1, DCAF10, DCLK1, DDB1, DDI2, DDIT3, DDO, DDR1, DDX1, DDX20, DDX39B, DDX47, DDX5, DEGS2, DEPTOR, DGKQ, DHCR24, DIAPH1, DLG1, DLG4, DLGAP1, DLX1, DLX2, DMTN, DNAH7, DNM1, DNM2, DNMBP, DOCK10, DOCK2, DOCK5, DOCK8, DOCK9, DPCD, DPEP1, DPEP3, DPP8, DPY30, DRC4, DSCC1, DSG4, DTNBP1, DTX3L, DUS3L, DUSP10, DUSP2, DUSP22, DUSP7, DUSP9, DZIP1, E2F3, ECM1, ECM2, ECT2, EEF1E1, EFCAB7, EFNA4, EFNA5, EID2, EIF2S1, EIF4E, EIF5A, ELP2, EML3, EMP1, ENPP3, EPB41L2, EPHA3, EPHA4, EPHB2, EPHB3, EPM2AIP1, EPN2, EPN3, EPS15, EPS8L2, ERCC2, ERCC5, ERCC8, ERFE, ESR2, ETFDH, EXOC3, EXOSC7, EXOSC8, EXOSC9, EYA1, EZH1, EZR, F2R, FA2H, FAAH, FADD, FAM161A, FANCI, FASLG, FASN, FAT3, FBF1, FBN2, FBXO25, FBXO7, FCN3, FCRL3, FEN1, FES, FEZF2, FFAR1, FGF10, FGF14, FGF16, FGF2, FGF6, FGF8, FGFR1, FGFR2, FGR, FIG4, FITM1, FKBP4, FLNA, FLNB, FLVCR1, FMN1, FN1, FOLR1, FOS, FOSB, FOXB1, FOXC1, FOXC2, FOXE1, FOXF1, FOXP3, FPR1, FRMD4B, FSCN2, FSHR, FSTL3, FURIN, FXN, FXYD5, FZD10, FZD3, G6PC1, GABBR1, GABRG1, GABRP, GABRR2, GAD2, GALK1, GALNT6, GALNT9, GARIN5A, GAST, GATA1, GATA3, GATA4, GATA5, GBA3, GCK, GCNT1, GCSH, GDF5, GFI1, GHITM, GHSR, GINS2, GLI2, GLI3, GLUL, GMFB, GNAS, GNAT2, GNG2, GNG3, GNG8, GNMT, GOLGA8G, GP9, GPM6B, GPR150, GPR32, GPR35, GPR52, GPSM2, GPT, GRB14, GRHL2, GRIA4, GRIN2A, GRIN2B, GRK3, GRM4, GRN, GSDME, GSK3A, GSTA1, GSTO2, GSTP1, GTF2H2, GUCY2D, GYS2, H2AB1, H2AC4, H2AX, H2BC10, H2BC18, H2BC3, H2BC6, H2BC7, H3-3A, H3-3B, H3C10, H3C13, H3C7, H3C8, H4C1, H4C11, H4C15, H4C4, H4C9, HADHA, HAS2, HAUS1, HBEGF, HCFC2, HCN1, HDAC2, HELT, HES1, HES7, HEXA, HEXB, HEXIM2, HGF, HIP1R, HLA-DOA, HLA-DPB1, HLA-DRA, HLA-DRB1, HLA-E, HLA-G, HMBOX1, HMGB1, HMOX1, HNRNPU, HOXC10, HPGD, HRC, HRG, HS3ST1, HS3ST5, HSD17B1, HSD3B1, HSF1, HSP90AA1, HSPA1A, HSPA4, HSPA6, HSPA8, HSPBP1, HTR2B, HTRA1, HTRA2, HTT, HUS1, ICAM1, ICE1, ID2, IFITM1, IFNA4, IFNAR1, IFNB1, IFNL1, IFNW1, IFRD1, IFT56, IGF1, IGF1R, IGHMBP2, IGL, IHH, IKBKG, IL10RA, IL17F, IL18, IL1A, IL1B, IL21R, IL23A, IL23R, IL26, IL6R, IL6ST, IL7R, IL9, IMP4, IMPACT, INO80, INPP5B, INPP5E, INPP5F, INPPL1, INS, INSC, INSIG1, INTS11, INTS7, IP6K1, IRF3, IRS4, IRX1, ISM1, ITGA3, ITGAM, ITGAV, ITGB1, ITGB2, ITGB3, ITPR1, ITPR2, IWS1, JAK2, JAM3, JMJD6, JPH1, JPH4, JRK, JUN, JUP, KARS1, KAT14, KAT2A, KAT2B, KAT7, KCNA3, KCNB1, KCNE2, KCNIP2, KCNJ3, KCNJ8, KCNK16, KCNMB1, KCTD16, KDM2B, KDM4C, KDR, KEAP1, KIF25, KIF4B, KITLG, KIZ, KLC3, KLF10, KLF12, KLF15, KLHL17, KLRK1, KPNA4, KRAS, KRR1, KRT17, KRT25, KRT77, KRT82, L1CAM, LAG3, LAMP5, LARP1, LARS1, LAT, LCE1E, LCK, LCMT2, LDLR, LEO1, LEP, LETM1, LGALS1, LGALS9, LGMN, LGR6, LHX2, LIG3, LILRA4, LIMD1, LIMK1, LIPC, LMAN1, LMO1, LMOD1, LPCAT1, LPGAT1, LRFN5, LRG1, LRIG3, LRP2, LRP6, LRP8, LRPPRC, LRRC4, LRRC8A, LRRC8C, LRRK2, LRTM2, LRWD1, LSM14A, LSM4, LY6E, MADD, MAGEA3, MAGI2, MAJIN, MAN2C1, MAP2K3, MAP3K7, MAP4K2, MAP6D1, MAPK1, MAPK14, MAPK3, MAPK8IP3, MASP1, MC3R, MCC, MCL1, MDK, MDM2, MDN1, MED1, MED31, MEF2C, METRN, METTL16, MFF, MICALL1, MID1IP1, MIDN, MIF, MIIP, MINAR1, MIXL1, MKKS, MLYCD, MMP3, MMRN2, MNAT1, MOB1A, MPC1, MPL, MRPL20, MRPL21, MRPL50, MST1R, MSX2, MTA2, MTARC2, MTDH, MTHFD1L, MTMR1, MXRA8, MYB, MYL2, MYL4, MYLK2, MYO19, MYO1C, MYO7A, MYOC, MYOZ1, NAA15, NACC2, NANOS3, NAPB, NBAS, NCCRP1, NCEH1, NCOR1, NCS1, NCSTN, NDUFA1, NDUFA6, NDUFAF7, NDUFB10, NDUFB4, NDUFB9, NDUFS3, NECAP2, NECTIN1, NEDD4, NEIL3, NEK10, NEK2, NEK8, NELFA, NEU1, NEUROD1, NEUROG3, NF1, NFKBIA, NKX6-3, NLE1, NLGN2, NLRP6, NMB, NME2, NMT1, NMT2, NNMT, NOBOX, NODAL, NOL3, NOS1, NOTCH1, NOTCH4, NOX3, NPC1, NPHP1, NPPB, NPPC, NR1H2, NR3C1, NR4A3, NRN1L, NSD2, NSFL1C, NSMCE1, NT5E, NT5M, NTN1, NTRK3, NUBPL, NUCLEOLIN, NUDT1, NUDT16L1, NUDT18, NUF2, NUMA1, NUP160, NUP214, NUP43, NUP62, NUP85, NUP98, NVL, OGDH, OGG1, OGT, OMA1, ONECUT1, OPN1LW, OPN1MW, OPRPN, OR10AD1, OR13C4, OR1L4, OR4C6, OR4S1, OR52A1, OR52E2, OR5AR1, OR7A17, OR7G1, OS9, OSBP, OSR1, OTUB1, OTX2, OXA1L, OXR1, OXT, P2RX2, P2RX7, P2RY2, P3H1, PACSIN2, PAFAH1B1, PAK3, PAM, PARD3B, PARP1, PARP14, PATL1, PAX2, PAX6, PCBD2, PCBP4, PCSK1, PCSK5, PDCD10, PDE6B, PDK3, PDK4, PDLIM1, PDLIM2, PDX1, PFKP, PGK1, PGM2, PHEX, PI16, PIK3CB, PIK3CG, PIK3R1, PIK3R3, PIM3, PIP5KL1, PIRT, PISD, PKD2, PKIA, PKIB, PKM, PKP4, PLA2G2A, PLA2G3, PLA2G4D, PLCG1, PLCG2, PLIN3, PLK1, PLOD3, PLXNA2, PMAIP1, PML, PNPLA3, PNPT1, POFUT2, POLD2, POLDIP2, POLE4, POLG2, POM121, POTEF, POU2F1, POU3F4, POU4F1, PPARG, PPEF1, PPIA, PPIB, PPIL3, PPP1R2B, PPP1R3B, PPP1R42, PPP1R9A, PPP2CB, PPP3CA, PPP3CB, PPT1, PRC1, PRDX6, PRICKLE2, PRKAA1, PRKACB, PRKAG1, PRKCA, PRKCB, PRKCD, PRKCG, PRKCZ, PRKD1, PRKN, PRKX, PRMT7, PROM1, PROM2, PRPF38A, PRR5L, PRSS2, PSEN1, PSG3, PSG9, PSMA6, PSMA7, PSMB3, PSMC1, PSMC3, PSMD10, PSMD13, PSMD4, PSME3, PSPH, PSPN, PTBP2, PTEN, PTGDS, PTGIR, PTGS1, PTK2B, PTPN2, PTPN7, PTPRN, PTPRO, PTPRR, PTPRS, PWP1, PXDN, PXN, PYCARD, PYCR2, PYHIN1, QKI, RAB37, RAB3C, RAB3IP, RAB44, RAB6B, RAC1, RAC2, RACGAP1, RAD51AP2, RAD51C, RAD54L, RAP1A, RAPGEF4, RARA, RASA2, RASGEF1C, RBBP6, RBM14, RBM15, RBM15B, RC3H1, RCN3, RECK, RECQL5, RELL2, RELN, RERE, REV1, REV3L, RFC2, RFLNB, RGS16, RGS17, RGS2, RHBDL3, RHEX, RHOBTB1, RHOG, RIOK2, RIPK2, RNASE7, RNF13, RNF144B, RNF166, RNF169, RNF2, RNF20, RNF40, ROBO1, ROBO3, ROCK1, RPA1, RPA3, RPGRIP1L, RPL22L1, RPL4, RPL41, RPRD1A, RPS14, RPS15, RPS17, RPS18, RPS19, RPS23, RPS27A, RPS3, RPS6, RPS6KB1, RPS7, RPUSD2, RPUSD4, RRS1, RSPH9, RXRB, RXRG, S100B, SACM1L, SAMD14, SAMSN1, SAP130, SBF1, SC5D, SCMH1, SCN7A, SCN9A, SCUBE3, SCX, SDE2, SDF4, SDHA, SEC22B, SEC61B, SELENOK, SELPLG, SEMA4A, SEMA7A, SERP1, SERPINA10, SERPINC1, SERPIND1, SERPINE2, SERTAD3, SESN3, SEZ6, SF3B2, SFR1, SGMS1, SGPP1, SH3BGRL, SH3GL2, SHANK3, SHISA7, SHLD2, SHROOM4, SIPA1, SIPA1L3, SIRT2, SIRT6, SIT1, SKI, SLAMF1, SLAMF8, SLC10A1, SLC10A2, SLC10A3, SLC11A2, SLC12A1, SLC12A3, SLC16A9, SLC17A7, SLC17A8, SLC1A3, SLC1A7, SLC20A1, SLC24A2, SLC25A18, SLC25A23, SLC25A25, SLC28A3, SLC2A3, SLC2A8, SLC30A8, SLC35A1, SLC36A3, SLC4A1, SLC4A10, SLC4A2, SLC51B, SLC6A1, SLC6A11, SLC6A4, SLC6A5, SLC7A5, SLC8A1, SLC8B1, SLC9C2, SLF2, SLIT1, SLITRK5, SMAD3, SMARCA5, SMARCD1, SMC6, SMG1, SMTNL1, SNAI1, SNAI2, SNCA, SNRNP25, SNX19, SNX25, SNX4, SOCS4, SORCS3, SORD, SOX1, SOX17, SOX18, SOX9, SPEF2, SPG11, SPHK1, SPI1, SPRR2E, SRC, SRD5A2, SREBF1, SRI, SRRD, SSC5D, SSTR1, SSTR4, SSTR5, ST14, ST8SIA6, STAB2, STAC3, STAR, STAT5B, STH, STK11, STK32C, STN1, STOML2, STRA8, STRADB, STX11, STX3, STX4, STX8, STXBP6, SUCLG2, SULT1B1, SUMO1, SUPT20HL2, SURF4, SUV39H1, SVIL, SYF2, SYNJ1, TACR1, TACR3, TAF1, TAF1D, TAF1L, TAOK1, TAOK2, TAPBP, TARDBP, TAS2R3, TBC1D13, TBC1D19, TBX21, TCOF1, TDRD9, TENT5D, TERT, TEX11, TEX14, TFAP2A, TFDP3, TGFB2, TGFB3, TGFBR1, THG1L, THPO, TIAM1, TIAM2, TIMM50, TIMP2, TJP1, TKTL2, TLL2, TLR1, TLR4, TM7SF3, TMED9, TMEFF2, TMEM106A, TMEM39A, TMOD3, TMSB15B, TNF, TNFRSF10B, TNFSF4, TNK1, TNPO2, TOB1, TOP1, TOP1MT, TOR1AIP2, TP53, TP53BP1, TP53RK, TPM1, TPO, TPR, TPX2, TRADD, TRAF6, TRAPPC3, TRAPPC9, TRIAP1, TRIB3, TRIM21, TRIM25, TRIM27, TRIM31, TRIM32, TRIM40, TRIM5, TRIM6, TRIM71, TRIP11, TRIP13, TRPM4, TRPV6, TSPEAR, TTLL11, TTPA, TUB, TUBA3E, TUBB1, TUBB2A, TUBB4B, TUBG1, TULP3, TWF1, TWIST1, TYMP, TYROBP, UBA52, UBQLN1, UBQLN2, UBR3, UCN, UCN3, UCP1, UFL1, ULBP2, ULK1, ULK2, UNC13D, UPF1, UPF3A, UPP2, USP17L2, USP22, USP3, USP47, UTP25, VAMP4, VARS1, VAT1, VAV1, VCP, VCPIP1, VDAC1, VDAC2, VDR, VEGFA, VIL1, VLDLR, VPS13D, VPS33B, VPS37A, VPS37B, VPS4A, VPS9D1, VSTM2L, VWA1, WAS, WDR26, WDR77, WEE2, WFDC10A, WFDC5, WFS1, WIPI2, WNK3, WNT1, WNT6, WNT9B, WSB1, WT1, WWOX, XBP1, XIRP2, XPO1, XRCC1, XRCC5, YBX1, YY1, ZBTB20, ZC3H12A, ZDHHC3, ZFPM1, ZMPSTE24, ZNF280A, ZNF445, ZNF449, ZNF488, ZSWIM8, ZWILCH, ZZZ3
